Source: Rummagene, which extracts columns of genes from supplementary tables. Genes are given as human symbols even where the study used another organism, and not in the table's order.

Genes (1575): AATF, ABCG1, ABHD11, ABHD15, ABHD17A, ABR, ABTB3, ACBD4, ACKR3, ACP3, ACSF3, ACTG1, ACTL9, ACTRT2, ACY3, ADAM30, ADAM32, ADAMTS2, ADAMTS4, ADAMTS7, ADAMTS9, ADAMTSL2, ADCY7, ADD3, ADGRA1, ADGRD2, ADGRG1, ADRA2B, ADSS1, AFAP1L2, AGAP1, AGAP2, AGBL4, AGPAT2, AGRN, AHNAK, AHRR, AHSP, AIFM3, AK1, AKAP19, AKT1, AKT2, AKT3, ALDH1L1, ALDH3A1, ALG1L2, ALKAL2, ALPG, AMDHD1, AMER3, AMOTL2, AMY1C, AMZ1, ANAPC5, ANKMY1, ANKRD31, ANKRD33B, ANKRD44, ANKRD9, ANO1, ANO2, ANXA11, ANXA2R, AP2M1, APBA2, APCDD1L, APOA5, APOB, APTX, AQP6, ARAP2, ARC, ARFGEF3, ARHGAP10, ARHGAP21, ARHGAP22, ARHGAP26, ARHGAP6, ARHGEF10L, ARHGEF15, ARHGEF17, ARHGEF33, ARHGEF4, ARID1B, ARL10, ARL15, ARL5B, ARMC2, ARMC5, ARRB1, ARRDC4, ASAP1, ASAP2, ASB1, ASB3, ASIC2, ASMT, ASPG, ASPSCR1, ATAD3C, ATG7, ATOH8, ATP11B, ATP12A, ATP1A2, ATP2A1, ATP2B2, ATP2B4, ATP8A2, ATP9A, AUTS2, AVIL, AXIN2, B3GALT1, B3GAT1, B3GNT2, B3GNT9, BACE1, BACH2, BAHCC1, BAIAP2, BAIAP2L2, BAMBI, BANF2, BANP, BCAR1, BCAS1, BCAS4, BCKDHB, BCL3, BCL6, BCR, BICRA, BID, BIN1, BLCAP, BLK, BMF, BMI1, BMPER, BMS1, BNC2, BNIP1, BNIP3, BNIP3L, BOC, BOD1L2, BOP1, BORCS6, BRD1, BRF1, BSG, BTBD19, BTBD7, BTN1A1, BUB1, C10orf90, C16orf78, C16orf95, C17orf67, C1QB, C1QL1, C1QL3, C1QL4, C1QTNF9, C1orf53, C2CD2, CA12, CA4, CABLES1, CACNA1G, CACNA2D1, CACNA2D2, CACNB1, CACNG8, CACTIN, CADM4, CALD1, CALM1, CAMSAP1, CAMTA1, CAPG, CAPN1, CARD10, CARD11, CARHSP1, CARMIL2, CASZ1, CBFA2T3, CCDC102A, CCDC167, CCDC180, CCDC182, CCDC187, CCDC194, CCDC27, CCDC28B, CCDC33, CCDC42, CCDC54, CCDC85C, CCDC88A, CCDC88C, CCN1, CCND1, CCND3, CCNE1, CCNG2, CCNL1, CCNYL1, CD164, CD1D, CD320, CD34, CD47, CD82, CD93, CDC14B, CDC7, CDH1, CDH17, CDH23, CDH24, CDIP1, CDK10, CDK13, CDK15, CDK5RAP3, CDON, CDX1, CECR2, CELF2, CELF4, CELSR1, CEND1, CEP41, CERS2, CES2, CFAP299, CFAP77, CFAP92, CGNL1, CHD7, CHLSN, CHMP6, CHPF2, CHRD, CHRM1, CHST14, CHST15, CHST2, CIDEA, CIMAP1C, CIMAP1D, CIRBP, CIROZ, CKB, CLCA1, CLDN15, CLDN4, CLDN5, CLDN9, CLIC3, CLINT1, CLIP2, CLMB, CLN6, CLXN, CLYBL, CMIP, CMKLR2, CMTM5, CMTM8, CMYA5, CNKSR3, CNMD, CNNM1, CNNM2, CNRIP1, CNTNAP2, COBL, COL18A1, COL1A1, COL23A1, COL26A1, COL2A1, COL4A1, COL4A2, COL5A1, COL6A2, COL7A1, COL8A2, COP1, COQ8A, CORO1B, COX10, COX7A1, CPA2, CPEB3, CPEB4, CPLX1, CPN2, CR1L, CR2, CRABP2, CRAMP1, CRB2, CREB3L1, CREBBP, CRELD2, CRIP1, CRIP2, CRISPLD2, CROCC, CRYAA, CRYBA4, CRYBB1, CRYL1, CSNK1D, CSNK1G2, CSRNP3, CST6, CTC1, CTDP1, CTF1, CTIF, CTNNA1, CTSZ, CTTN, CTTNBP2NL, CUL3, CUX1, CX3CL1, CXXC5, CYB5B, CYP26B1, CYP26C1, CYP27C1, CYP7B1, CYSTM1, CYTH2, CYTH4, DAB2IP, DACT2, DACT3, DAGLA, DAP, DCLK2, DCTN1, DCUN1D2, DDAH2, DEAF1, DENND5B, DFFB, DHRSX, DHX32, DIDO1, DIO3, DIP2C, DIRAS2, DISP3, DIXDC1, DLEU7, DLGAP2, DLK1, DLST, DLX2, DNAAF5, DNAH17, DNAJA2, DNAJC11, DNMBP, DNMT3A, DOCK1, DOCK4, DOCK6, DOCK9, DPEP1, DPF3, DPM2, DPPA4, DPYSL5, DRD4, DSCAML1, DUSP15, DUSP19, DUSP8, DYM, DYNC1H1, DYNLRB1, DYRK3, DYSF, DZIP1, E2F1, EBF1, EBF3, EBF4, EDN1, EDN2, EFCC1, EFNA1, EFNA2, EFNA5, EFNB2, EFNB3, EGFL7, EGFR, EGLN3, EHMT1, EIF2AK4, EIF4H, ELAVL3, ELF1, ELFN1, ELFN2, ELL, ELOVL7, EMC3, ENPEP, ENPP7, EP300, EPAS1, EPB41L2, EPHA10, EPHA2, EPHB3, EPOP, EPS15L1, ERCC6L2, ERF, ERGIC1, ERICH1, ERMARD, ESAM, ESM1, ETS1, ETV3, ETV6, EVPLL, EXOC2, EXOC3L4, EXT1, FAAP20, FAM107B, FAM114A1, FAM124A, FAM162B, FAM167B, FAM184A, FAM20C, FAM220A, FAM50B, FAM53A, FAM76A, FASTK, FAT1, FAT3, FBLN1, FBN2, FBRSL1, FBXL8, FBXO17, FBXO21, FBXO31, FBXO47, FBXO8, FCGBP, FCHO1, FER1L5, FGD4, FGF17, FGF18, FGF20, FGF8, FGFR3, FHAD1, FHDC1, FIBCD1, FIGN, FKRP, FLI1, FLII, FLNC, FLVCR1, FMO2, FOXB1, FOXC1, FOXC2, FOXD2, FOXH1, FOXK1, FOXL1, FOXP2, FOXQ1, FOXR1, FRAS1, FRG2C, FRMD1, FRMD4A, FTO, FUT8, FYN, FZD2, FZD7, FZR1, GAL, GALNT18, GALNT2, GAS2L1, GATA2, GATA3, GATA6, GATAD2B, GATB, GCC1, GFPT2, GFRA2, GGN, GJB2, GLI3, GLIS1, GLRX5, GLTPD2, GLYATL1, GMDS, GNA11, GNA12, GNAI1, GNAL, GNG7, GP9, GPAT4, GPR108, GPR45, GPRIN2, GPX4, GPX6, GRAMD1B, GRAMD4, GRB7, GRHL1, GRIK4, GRK5, GSE1, GTF2I, GTF3C1, GTPBP3, GUCY2D, H1-0, H2AC12, H2BC1, H2BC13, H2BC9, H3C12, H4C6, H4C8, HAAO, HACL2, HAGHL, HAND2, HCAR1, HCN2, HDAC11, HDAC4, HDDC2, HDIP1, HEG1, HELT, HES5, HLF, HLX, HMGA2, HMGN4, HNRNPA1L3, HNRNPUL1, HOOK2, HOXA2, HOXA3, HOXB3, HOXB7, HOXC4, HPCAL1, HPDL, HRH1, HS3ST3B1, HS3ST6, HS6ST1, HSD17B3, HSPA12B, HTR1F, HTRA1, ICAM3, ID1, ID2, IDO2, IER5L, IFI16, IFI6, IFNL3, IGDCC3, IGF1R, IGF2BP1, IGFBP2, IGLON5, IGSF21, IGSF9B, IKBKE, IKZF2, IL15RA, IL17D, IL17RE, IL4I1, IMPA1, INF2, INHBA, INHBB, INPP5A, INPP5K, INTS10, IQCE, IQSEC3, IRAK2, IREB2, IRF2, IRF7, IRF8, IRX1, IRX3, ITFG2, ITPKA, ITPR1, IZUMO1, JAG1, JAG2, JARID2, JMY, JPH3, JPH4, JSRP1, JUN, JUP, KANK3, KAT6B, KAZALD1, KBTBD11, KCMF1, KCNF1, KCNH2, KCNH3, KCNIP1, KCNJ1, KCNJ5, KCNK2, KCNMA1, KCNQ1, KCNQ2, KCNQ4, KCNRG, KCTD1, KCTD12, KCTD5, KDM4B, KHDC3L, KIAA0513, KIAA1614, KIAA2012, KIF11, KIF12, KIF13A, KIF13B, KIF26A, KIF3C, KIF5C, KIFAP3, KIFC3, KIRREL1, KIRREL3, KIT, KLF16, KLF5, KLF6, KLHDC1, KLHDC4, KLHDC7B, KLHL21, KLHL26, KMT2C, KNDC1, KRT12, KRT80, KRTAP5-2, KSR1, KXD1, KYNU, L1TD1, L3MBTL4, LAMC3, LAMP3, LBH, LCN12, LDB2, LECT2, LFNG, LGR5, LHX1, LINGO1, LMAN1L, LMAN2, LMF1, LMNA, LMNB2, LMO1, LMO4, LOXL2, LPAR3, LPAR5, LPCAT1, LRCOL1, LRMDA, LRP1B, LRP5, LRP8, LRRC2, LRRC28, LRRC58, LRRC74A, LRRFIP1, LRRTM4, LTBP2, LTBP4, LY6H, LY86, LYNX1-SLURP2, LYPD3, LYPD5, LYRM4, MACROD1, MACROH2A1, MAD1L1, MADCAM1, MAFK, MAGEF1, MAGI1, MAMSTR, MANBA, MAP1B, MAP1LC3A, MAP1LC3B2, MAP3K11, MAP3K12, MAP3K20, MAP4K2, MAPK7, MAPKAP1, MARCHF10, MARK4, MBP, MCAM, MCF2L, MCTP2, MDFI, MDFIC, MDM2, ME1, MEAK7, MECOM, MED24, MEF2A, MEGF9, MEIOSIN, MEIS1, MEIS2, MEOX1, METRNL, METTL16, METTL24, METTL27, METTL8, MEX3A, MFAP2, MFAP3, MFSD1, MGAT3, MGAT5B, MGMT, MGRN1, MIB1, MICAL2, MICALL2, MICB, MID1IP1, MIGA2, MIMS2, MKI67, MLLT6, MLN, MMRN2, MN1, MOB2, MOB3A, MON1A, MORF4L1, MORN1, MPPED2, MRAP2, MRGPRE, MRTFB, MSC, MSH2, MSI2, MSRB3, MSTO1, MSX1, MSX2, MT1B, MTCL2, MTMR11, MTMR12, MTSS2, MTX2, MVB12B, MX2, MYADM, MYBL1, MYCN, MYEOV, MYH9, MYL10, MYO10, MYO15A, MYO18A, MYO1G, MYOM2, MYORG, MYRF, MYT1L, MZB1, MZT2A, N4BP1, N4BP2L1, NAA30, NALF1, NANOG, NANOS3, NAPG, NBPF1, NBPF11, NCMAP, NCOA2, NCOR2, NCR2, NDUFA10, NECTIN4, NEDD4L, NEK2, NEK4, NEK6, NFAM1, NFATC1, NFATC2, NFATC4, NFE2L3, NFIA, NFIB, NFIC, NFIX, NFYC, NGF, NGFR, NHERF1, NHERF2, NHLH1, NHSL1, NIBAN2, NKD1, NKD2, NKX2-3, NKX6-2, NKX6-3, NLRP12, NOCT, NOL4L, NOP53, NOS3, NOTCH1, NOTUM, NPIPB11, NR2F2, NR4A2, NR5A1, NR5A2, NRARP, NRIP1, NRP1, NRP2, NRXN2, NSD3, NSMF, NT5M, NTMT1, NTN1, NTNG2, NUDT1, NUDT18, NUP214, NUP42, OAT, OAZ2, OBI1, ODAD1, OPA1, OPA3, OR10G7, ORC6, OSBP, OSBP2, OSBPL1A, OSBPL3, OTUD1, OTUD7A, OTX2, P2RY1, PABPC4L, PACSIN1, PADI2, PAK4, PANX1, PANX2, PAQR5, PARD3, PARN, PARVB, PATZ1, PAWR, PAX2, PAX8, PBX1, PBX2, PCBP3, PCDH12, PCNT, PDE4B, PDE4D, PDE9A, PDGFA, PDIK1L, PDPK1, PDZD2, PDZRN3, PEAR1, PEBP4, PEMT, PEPD, PEX10, PFN2, PFN3, PGA3, PGAM1, PGF, PHACTR1, PHACTR3, PHB1, PHF19, PHLDB1, PI4KB, PIAS1, PIAS4, PIEZO1, PIGZ, PIK3R1, PIK3R5, PILRA, PINX1, PITPNC1, PIWIL3, PKMYT1, PKN1, PKNOX2, PLAAT3, PLAAT5, PLAUR, PLBD1, PLCD3, PLCL2, PLCXD2, PLEC, PLEKHA6, PLEKHB1, PLEKHG1, PLEKHG5, PLEKHH3, PLLP, PLTP, PLXNA1, PLXNA2, PLXNA4, PLXND1, PMEPA1, POC1A, PODXL, POFUT2, POLR3G, POMP, POMT1, POU5F1, PPARA, PPARG, PPFIA4, PPIAL4G, PPP1R36, PPP2R5C, PPP4R4, PPRC1, PRAG1, PRAM1, PRDM11, PRDM16, PRELID2, PRELP, PRICKLE1, PRKAG2, PRKAR1B, PRKCH, PRPH2, PRR16, PRR18, PRR19, PRR5-ARHGAP8, PRRC2B, PRRT3, PRSS36, PRSS55, PSMA6, PSMG4, PTCH1, PTDSS2, PTGDR2, PTGER3, PTGES, PTK6, PTMA, PTMS, PTP4A3, PTPN2, PTPRE, PTPRF, PTPRG, PTPRM, PTPRN2, PTPRR, PTPRU, PTTG1, PWWP2A, PWWP2B, PXDN, PYCR1, PYY, QDPR, QSOX2, RAB11FIP4, RAB17, RAB19, RAB25, RAB26, RAB2A, RAB3A, RAB6C, RAB8A, RABGAP1L, RAD51B, RAD9A, RAI1, RALB, RALGPS2, RAMP3, RAP1GAP, RASD2, RASGEF1A, RASGRP4, RASIP1, RBAK-RBAKDN, RBBP8NL, RBFOX3, RBMS1, RBMS3, RBPJ, RBPMS2, RCN1, RCOR1, RD3, REEP3, REM2, RET, REXO1, RFLNA, RFTN1, RFX2, RFX4, RGMA, RGS10, RGS20, RGS3, RHBDF1, RHBDL1, RHBDL3, RHBG, RHCG, RHOB, RHOBTB3, RHOD, RHOF, RHOU, RHPN1, RIMBP2, RIPK1, RNF144A, RNF19A, RNF212, RNF213, RNF220, RNF39, RNF4, ROCK2, ROPN1L, ROR2, RORA, RP1L1, RPL23A, RPL37, RPL7, RPLP1, RPP25, RPRD2, RPRM, RPS24, RPS6KB2, RPTOR, RREB1, RRP12, RTKN, RTL1, RTN4R, RTN4RL1, RUNX1T1, RUNX3, RUSC1, RWDD1, RXRA, RYBP, RYR3, S100A11, S1PR3, SAFB2, SALL2, SALL3, SALL4, SAMD11, SAMD4A, SAP30BP, SARM1, SATB2, SAXO4, SBK3, SBNO2, SCAMP5, SCAND3, SCARF1, SCARF2, SCART1, SCG5, SCUBE3, SDCBP2, SDE2, SDK2, SEC61B, SECTM1, SEMA6A, SEMA6B, SEPHS1, SEPTIN5, SEPTIN9, SERP2, SERPINB5, SETD1B, SETD7, SFMBT2, SFXN3, SGMS1, SH2D1B, SH2D3A, SH3PXD2B, SH3TC1, SHANK3, SHISAL2A, SHQ1, SHROOM1, SHROOM3, SIAH1, SIK1, SIPA1, SIPA1L3, SIX2, SIX5, SKI, SKIDA1, SLC11A1, SLC12A4, SLC12A5, SLC12A8, SLC15A3, SLC18A2, SLC19A1, SLC1A7, SLC22A11, SLC22A23, SLC22A8, SLC23A1, SLC24A4, SLC25A25, SLC28A1, SLC28A3, SLC29A3, SLC2A3, SLC34A3, SLC37A1, SLC39A11, SLC43A2, SLC45A1, SLC46A1, SLC4A10, SLC60A2, SLC67A1, SLC6A6, SLC9A3, SLC9C1, SLCO3A1, SLIT1, SLIT3, SLMAP, SLX9, SMAD6, SMAD9, SMARCD3, SMCO4, SMG6, SMIM12, SMIM21, SMKR1, SMUG1, SND1, SNED1, SNX27, SNX9, SOBP, SOCS3, SOCS6, SOD3, SORBS3, SOWAHA, SOX11, SOX12, SOX13, SOX17, SOX4, SOX6, SOX8, SOX9, SP6, SP7, SP8, SPAG6, SPAG9, SPATA20, SPATA31E1, SPDYC, SPECC1, SPHK1, SPINT1, SPMIP2, SPOCD1, SPOCK3, SPON1, SPPL2B, SPRED2, SPRING1, SPRY4, SPSB1, SPSB4, SPTBN1, SPTBN2, SQSTM1, SRCIN1, SRD5A3, SRGAP3, SRMS, SSBP3, SSC5D, ST3GAL4, ST6GALNAC3, STAC2, STARD13, STAT5A, STK24, STK31, STK32C, STMN3, STOX2, STRN4, SUFU, SULF1, SULT2A1, SUMO1, SUPT3H, SVOPL, SYN3, SYNDIG1, SYNE1, SYNE2, SYNE4, SYNGR1, SYT16, SYT7, SYTL3, TACC1, TACC2, TAF4, TAFA5, TAOK3, TBC1D1, TBC1D16, TBC1D22A, TBC1D24, TBC1D2B, TBC1D5, TBKBP1, TBX1, TBX18, TBX20, TBX3, TCF12, TCF20, TCF4, TCF7, TCF7L1, TCF7L2, TEAD1, TEAD4, TEKT2, TENM3, TESMIN, TET3, TEX101, TEX14, TEX26, TEX36, TFAP2A, TFAP2E, TFAP4, TFF2, TGIF2, TH, THNSL2, TIAM1, TIAM2, TIFAB, TIGD3, TIPE3, TJP1, TLE1, TLE2, TLE3, TLE4, TLR3, TM9SF2, TMCC3, TMEM114, TMEM119, TMEM120B, TMEM121, TMEM131L, TMEM17, TMEM178A, TMEM18, TMEM184A, TMEM185B, TMEM270, TMEM278, TMEM53, TMEM88, TMEM8B, TMUB1, TNFAIP2, TNFRSF11A, TNFRSF14, TNIK, TNK2, TNPO3, TNR, TNRC6C, TNS1, TNS3, TOMM20, TOR2A, TOR4A, TP73, TPCN2, TPM1, TPO, TPPP, TRADD, TRAF3IP2, TRAPPC9, TREX2, TRIM2, TRIM27, TRIM29, TRIM59, TRIM7, TRIM71, TRIM8, TRIO, TRIQK, TRMT44, TRMT61A, TRPM3, TRPM4, TRPV3, TRPV6, TSEN15, TSHZ2, TSKU, TSN, TSNARE1, TSPAN18, TSPAN4, TSPAN9, TTLL10, TTLL11, TULP4, TUT7, UACA, UAP1L1, UBAC1, UBB, UBE2E2, UBIAD1, UBR4, UCN, ULK2, UMODL1, UNC13B, UPB1, UPF1, UPF2, UQCRC1, UQCRHL, USP25, USP31, USP44, USP48, UTP6, VANGL1, VANGL2, VAV2, VDAC1, VDR, VENTX, VGLL4, VIPR2, VPS37A, VPS8, VSTM2L, VWA7, VWC2, VWF, WAPL, WDR17, WDR18, WDR5, WFDC1, WFIKKN1, WFIKKN2, WNT2B, WNT4, WNT5A, WNT5B, WNT9A, WNT9B, WRAP53, WRNIP1, WSB1, WSCD1, WT1, WTIP, WWC1, WWP2, XKR6, XRCC2, XRN2, XXYLT1, YPEL2, YY1, ZAR1, ZBTB11, ZBTB22, ZBTB46, ZBTB7A, ZC2HC1C, ZC3H3, ZCCHC14, ZCCHC24, ZDHHC14, ZEB1, ZFAT, ZFHX3, ZFP36L2, ZFP42, ZFP64, ZFP90, ZFPM1, ZFTA, ZFTRAF1, ZFYVE28, ZMIZ1, ZMYM5, ZMYND8, ZNF205, ZNF208, ZNF217, ZNF236, ZNF239, ZNF263, ZNF274, ZNF281, ZNF32, ZNF341, ZNF362, ZNF366, ZNF385A, ZNF385D, ZNF407, ZNF423, ZNF440, ZNF469, ZNF486, ZNF496, ZNF516, ZNF521, ZNF57, ZNF575, ZNF578, ZNF589, ZNF608, ZNF626, ZNF627, ZNF649, ZNF678, ZNF701, ZNF703, ZNF710, ZNF718, ZNF777, ZNF783, ZNF786, ZNF787, ZNF804A, ZNF827, ZNF850, ZNF862, ZNHIT6, ZNRF1, ZPLD1, ZSWIM4, ZZEF1
Column: 41467_2021_24800_MOESM4_ESM.xlsx-dmrs_annot_summarized-closest_gene
Caption: blood cells of these patients, we performed whole-genome bisulfite sequencing (WGBS), with a median ~**1**  Supplementary Data 1

Genes (66): ADAMTS10, AIF1, C16orf54, C19orf33, CALHM6, CD8A, CD8B, CLIC3, CLU, CNKSR1, CPA5, CYTH2, DDAH2, DDX11, ELMO3, ENG, EPHA1, ESAM, FAM50B, FKBP5, GALNT2, GATD3, GFUS, GSTM2, HBB, HLA-DPB1, HLA-G, HOPX, HOXB2, HOXB4, HSD11B1L, HSD17B8, IFITM3, KLRD1, KRT1, KRT18, KRTCAP3, LOC102724023, MYADM, NAALADL1, NHERF2, PECAM1, PGGHG, PLAG1, PLEKHG5, PPP1R15A, PTP4A3, RAB25, RAB34, RASIP1, REC8, REPIN1, RPS26, SCG5, SCRN1, SLC25A29, SOCS3, STK25, TMIGD2, TRIP6, TSPAN32, TYROBP, UNC119, USP46, VSIG2, ZNF595
Column: 41467_2021_24800_MOESM6_ESM.xlsx-DEG_Cluster1-Feature_ID
Caption: in different subsets (Supplementary Fig. 2b). The cell type distribution was different between the DNMT**3**  Supplementary Data 3

Genes (64): A1BG, AAAS, ADAM8, ADI1, ANXA1, APIP, BCL3, C16orf54, CD82, CD8B, CD8B2, CISH, CPA5, CPT1A, CRIP2, CSGALNACT1, CTSL, DCXR, DDX11, DOK2, DPEP3, ECHDC2, ESAM, EVPL, FAM89B, GALNT2, GATD3, GLB1L, GPR146, GPR160, GTF2IRD2, HLA-DPB1, HOXB2, ID3, IL4R, IRF7, ITGB1BP1, KLRG1, KRTCAP3, LGALS1, MMRN1, MPIG6B, NFATC1, NHERF2, NT5E, PGM2L1, PLEKHG5, RAB25, RAB34, RARA, RASIP1, REPIN1, RIC3, RPS26, SERPINB6, SERPINE2, SERPINF1, SH2D3C, SNAI3, TYROBP, UNC119, WASHC1, YPEL2, ZNF496
Column: 41467_2021_24800_MOESM6_ESM.xlsx-DEG_Cluster2-Feature_ID
Caption: in different subsets (Supplementary Fig. 2b). The cell type distribution was different between the DNMT**3**  Supplementary Data 3

Genes (23): ANXA1, ATP5PO, DCXR, DOK2, ESAM, GALNT2, GATD3, HLA-C, KRTCAP3, LTBP3, NAALADL1, PBX3, PLEKHG5, RAB25, RAB34, RASIP1, REPIN1, RPS26, S100B, SLC12A9, SLC39A3, TRIB2, UNC119
Column: 41467_2021_24800_MOESM6_ESM.xlsx-DEG_Cluster5-Feature_ID
Caption: in different subsets (Supplementary Fig. 2b). The cell type distribution was different between the DNMT**3**  Supplementary Data 3

Genes (60): ADAM8, ANPEP, ARMH1, ARPIN, BCL3, C16orf54, C19orf33, CD9, CDC42EP2, CITED4, CLEC4E, COX7A1, CYB5R1, CYP27A1, DUSP11, EREG, FKBP4, FKBP5, FOS, GAS2L1, GATD3, GON7, HDAC9, HIF1A, HLA-DQA2, HLA-DQB1, HLA-DQB2, HLA-DRB5, HLA-G, IER3, IFITM3, KCNN4, LAIR1, MAP1LC3A, MARCKS, MXD1, MXD3, NR4A1, NRG1, P2RX4, PDE4B, POR, RAB20, RASIP1, RETN, RNF135, RPS26, SMIM12, SOD2, SOX15, SRXN1, SYTL3, THBS1, TPPP3, UPK3A, VNN1, VPS13A, ZBTB16, ZBTB38, ZNG1A
Column: 41467_2021_24800_MOESM6_ESM.xlsx-DEG_Cluster6-Feature_ID
Caption: in different subsets (Supplementary Fig. 2b). The cell type distribution was different between the DNMT**3**  Supplementary Data 3

Genes (12): FKBP5, GATD3, HLA-C, HLA-DQA2, HLA-DQB2, HLA-DRB5, IFITM1, JUP, KRTCAP3, RASIP1, RPS26, STAG3
Column: 41467_2021_24800_MOESM6_ESM.xlsx-DEG_Cluster7-Feature_ID
Caption: in different subsets (Supplementary Fig. 2b). The cell type distribution was different between the DNMT**3**  Supplementary Data 3

Genes (31): APP, BORCS5, CCR7, CD2, CD3E, CD6, CEBPB, CEP78, CMTM7, COTL1, FKBP5, GCHFR, HES4, IGFBP4, KIAA1671, KIR3DL1, KLRC1, LEF1, LGALS9, LIM2, LOC102724023, PLXND1, RASIP1, RPS26, SH2D2A, SIGLEC7, SIPA1, SLC25A29, TNFRSF18, UNC119, XCL1
Column: 41467_2021_24800_MOESM6_ESM.xlsx-DEG_Cluster8-Feature_ID
Caption: in different subsets (Supplementary Fig. 2b). The cell type distribution was different between the DNMT**3**  Supplementary Data 3

Genes (24): AOAH, C19orf33, CD5, CD69, CLIC3, CPQ, DDAH2, GATD3, GNLY, HLA-G, HOXB2, KLRC1, KRTCAP3, MPIG6B, NFATC1, PLEKHG5, PLXND1, PRKRA, RAB25, RAB34, RASIP1, RPS26, S100B, TNFAIP3
Column: 41467_2021_24800_MOESM6_ESM.xlsx-DEG_Cluster9-Feature_ID
Caption: in different subsets (Supplementary Fig. 2b). The cell type distribution was different between the DNMT**3**  Supplementary Data 3

Paper: PMC8316576 (part 1 of 2)
